Paper: PMC9448970
Gene lists read by software from the paper's tables and supplementary files (Rummagene). Names were converted to human gene symbols, whatever the organism studied; row order is not kept.

Column: ECE3-12-e9255-s001.docx-5-Model_No
Caption: 2016 onwards. Each year captured untagged birds were tagged under the same protocol (Table **S1**)  Appendix S1  Click here for additional data file
Genes (21): POLR3E, C2, BBS9, CD82, PLAC8, POLR3F, C5, CNOT11, MIEN1, TBL1XR1, C9, SUPT20H, POLR3G, C3, NUCLEOLIN, CKLF, C7, C12orf57, C4A, C6, POLR3H
